Paper: PMC10104878 (part 30 of 99)
Source: Rummagene, which extracts columns of genes from supplementary tables. Genes are given as human symbols even where the study used another organism, and not in the table's order.

Column: 41419_2023_5788_MOESM3_ESM.txt--Unnamed_121
Caption: on five independent GBM expression datasets for all the human TFs [33] (Supplementary Table **S2**)  Supplementary Table S2
Genes (851): DICER1 PRRT2 ZFP69 DYRK1B PDPN NOL11 ZBTB21 CEBPZ NOVA2 IPO8 CRLF3 KTN1 SMC3 CELA3A EFNA5 HERPUD2 MYCN PCCB POLG2 LTB4R SGSM2 CAPNS1 STH COL18A1 SMC5 SLC35E2B HIGD2A SLC5A5 IQCF3 VPS54 HYOU1 ZNF266 TMTC3 NPR3 TCEAL3 IL11 DHX40 MPL GPR137 ZBED5 ADRA1D USP7 ELOA CHD2 MISP UBXN2A ZNF275 LTB4R2 BEST3 MORC2 MICAL1 CHRNA4 SEC24A RBCK1 RSBN1 MLANA CXCR5 ZSCAN31 EFEMP2 SYNPO DEFB118 PHF2 TG MYL7 NRF1 AARSD1 RBMXL2 SLC14A2 RUNX2 MED12 DOCK7 LZTS1 LGALS1 GSTA4 SLC24A5 CALHM6 FAH TRIM5 CDK6 HPX CTAG2 TGFB1 SLPI MCMBP TCEA1 CCL19 SMYD1 NTRK1 GMEB2 ZNF155 CCNA1 ZER1 TMEM51 ATG5 SRGAP2C TEX47 HUS1B MRPL41 PHF11 MYORG UPF3B JAG1 SKA1 TGFBR3 PHAX STUB1 EMC1 LY6G6C MCF2L2 TBC1D12 C22orf15 POLM ZKSCAN2 CHMP5 ITGAV MED14 HPSE2 ATN1 CXXC4 SNX9 POLR2H TENT5A DLG1 FCN1 MLNR DEPDC1B OSBPL2 TMEM79 ADORA1 TEKT5 RPRD1A TRAPPC9 TENM2 DSG1 FSHB SHD SLC25A36 TAF1D SIRPB1 GJA9 CDKN1B LBX1 LDAF1 NID1 PRMT5 OR2G2 NEK4 RAD54L2 MUC5B ALDH6A1 DCAF8 CTNNBIP1 DOK6 ADAM22 PHLDB1 LSM14A PRC1 HOMER3 ZSCAN26 DENND5A CCDC87 RIPOR2 COL11A2 MDC1 AMOTL2 STK25 HEATR4 ALG12 FSD1 ZCCHC18 ZNF529 MATK DDX31 CTSH P2RX6 ATOSA SAXO6 CDCA7L ZNRF4 ZSCAN32 SLC1A6 CREBZF SLC16A2 SRPK2 ARHGAP11A AMPH INSL3 PITX1 TBC1D10C RPP21 SIPA1L1 SPON2 IL23R HNRNPH3 ARHGEF2 WFDC12 ATP11B AMN STUM EXOC8 CCNJ MICAL3 SIPA1L3 PIGR COMMD2 CHRNA3 TIMELESS SLC25A13 IFI30 ZNF579 OR10J1 KCNQ4 FMR1 CNNM3 GPX5 CBX1 PPP1R12C HILPDA ZNF684 PPM1E ZNF571 DPP6 RNF149 ZFP37 ZNF383 IL33R SMC6 ABO MAS1L ZNF76 MMP24 UBXN1 NKAIN4 DCTN5 USP36 TCF25 BSG GARIN4 SLC10A2 NASP PEX5L HBE1 SYVN1 CSNK1E TXLNA ZFR2 PRLR FBXL2 H1-7 IRF3 WSB1 SSR1 AQR COX7A1 ZNF532 DAB1 SGMS2 CFTR WDR33 FARSB LDB3 CHPT1 CRY1 KANSL1L SPATC1 KLHL25 LAMA5 RBFOX2 BACH2 SLITRK6 TRIM29 MEGF11 BRCA1 GYPE SPCS3 MATN4 APOC4 ICAM1 RFC1 LARP1B KIN JPH3 CREBBP KDF1 CYP2A6 RND2 DDX19A ADD2 LRRFIP1 IGHMBP2 ZNF138 UACA ZFAND2B CELF3 PGR FKBP1B POU6F1 FAM91A1 EID2B UBALD1 NUDT3 IQCF1 AASDH IRX4 PURB ASB12 ITSN2 GIMAP5 LAMTOR5 YME1L1 UBXN4 FAM13B SLC22A11 THOC2 SPAG6 CCL24 TMPRSS4 USP20 SNRNP70 YTHDC1 ARFIP2 SYT6 MGLL MYO5C ZNF688 ZNF443 SVIL MASP2 SLC34A3 RALY CRAMP1 SAMD1 LRRC49 DEF6 ADCK5 ARHGEF26 ZNF423 BAZ2B MGRN1 NSUN3 GZMB NR3C1 DNAL4 SMC1A AKAP10 CCT2 GRIN2D TRMT61A FGF12 ANKRD49 GPBP1 CEBPB RAB3A RAB27B AGTRAP REG1B SEMA4F MGA AGBL4 ZNF805 AKAP9 VIM RAD21 CNFN KRT23 HES1 EZH2 ZBTB35 RCOR2 RAPGEF2 TPO TMPRSS6 PYGL CRHBP TNFRSF10D FHIP2B PAN2 SMARCA1 HOXC8 DNAH9 PRAP1 TRIM31 JADE1 COL1A2 NXPE3 PI4K2B CLK2 SRPK1 SRSF2 JMJD1C TEX12 ZGPAT LCE5A CEP20 EIF4EBP1 CLDN6 TNXB AIF1L LCOR ZNF107 SLC2A3 SPAG9 CD27 G2E3 E2F3 FLYWCH1 PIWIL3 EVC2 GPR34 ADAM30 KXD1 MAT1A C6orf62 CPNE5 SLC22A14 EPHB1 TFDP2 CDC14B DNAAF19 LILRB1 DLX4 LIG1 LOXL4 PHKB BNC2 CITED2 HOXA11 CLTCL1 F11 CAPN5 AKIRIN1 MINK1 TMEM248 HPS6 OBI1 ZNF793 PDE9A POLR3C C1QL4 SNX29 TMEM273 NUP42 SAC3D1 PXDN CLDN17 MEX3A PLXNB3 CDC42EP2 PXDC1 P2RX3 PIMREG KHDC4 H1-10 KIDINS220 C1QTNF4 NAT8 NCOR1 PGRMC2 SRSF11 VPS37D MRPS25 CTCF CEACAM7 ZNF544 TOR1AIP1 GRN MCAM MMUT SPEN CIZ1 GNB1L ZNF23 SOX17 SDC3 MAN1C1 RNF24 SLC38A6 CHRM4 OSBPL7 PATZ1 HOXB8 SLC2A4 SNX25 RPN2 VIPR2 FLT4 CCR3 KAT8 F2 STK32B MYOF DRP2 SCGN TIMM10B CHRNG EREG KCNK5 CARD14 CD300C ZNF136 CHRND SCUBE1 VPS16 NAA25 SIN3B MDH1B TSPAN1 PTGIR MUC3B ARHGEF1 PCBP1 SIX2 TMEM151B DNAI3 SOX14 ZNF7 HNRNPU ZNF35 TOB2 NAP1L3 LPAR2 BMPR2 PABPC1L WASF3 PARP6 HNRNPD COX6B1 CTSB DCAF5 KLHL35 PAPOLB HS1BP3 RBM26 FHL1 USP33 PMP22 AMACR FGD1 PARD3B SERPINB13 ABCC4 MED13L RCN1 TRANK1 CTTNBP2 GPRC5A ZNF528 HSF2 CEACAM4 TP53TG5 LDHA FBXW4 CLK3 WDR6 SEMA4C XKR6 LZTR1 SLC15A2 RDX PTER TEX13B PUSL1 MGAT4B VDR POU4F3 NKAPD1 WIPI1 AP5Z1 NET1 DHRS13 ADM OFD1 ZNF425 CDHR5 THBD EIF3H CSRP2 CNTN2 MOCS2 LAMB4 SPTBN2 AGO3 HMG20A CEMIP GABRB3 ZNF599 ALOX12 SAMD9L RAB13 VAMP8 ERCC6 KLK3 RAB2B ZNF627 KMT2E TRAM2 RRN3 MS4A1 KCMF1 ARPC1B KLHDC10 VWA5B2 PTK2B ACTL7A ITGAM NMU DDX51 ZNF707 MROH2B SENP7 A4GNT MAPK3 NRXN3 IFIH1 ZNF175 TARS2 HEATR5B ZNF181 GML EGLN2 CD200R1 KLK10 DHRS7C ERH RAB39B COPA TRIM72 OPTN ZNF43 PBX1 TAOK3 SNX27 ELF3 IL5 LIMK1 MAST1 ATF1 RTN3 BORCS6 ART3 ZFP90 MTERF1 FBXW10B ZNF721 POMT1 KRT83 EPHB6 DUSP21 FLNC SLC39A9 CRYAA MOS SLC4A4 ZNF451 CDKL5 GLCCI1 MKLN1 DOK4 TRIM40 LRRC43 GLP1R EDN2 PFN2 HNRNPA3 NUCB1 ESCO1 BZW2 PIPOX KLK11 MCHR2 PPIC MAPKBP1 NLGN2 DIDO1 TCEA2 MUC6 BCKDHB MSL1 SPIDR PRKAB2 KLRD1 RNF125 DUSP15 MAGEH1 GTPBP1 AKAP8L ZFTRAF1 WDR17 ARHGEF12 COQ3 PLA2G2E CCNC DHX58 ZNF84 CEL PNN RPL13 TTF1 VASH2 ZNF20 FBL ANO4 MORC3 PPHLN1 SYMPK S100A4 CDIP1 F10 NFIA B3GNT4 SOX3 SEC24B PON2 ZNF875 RAB10 SMG6 PMM2 KHNYN MYH7 METTL25B CHMP1B FGFBP2 RACGAP1 MLN EMC7 CPSF6 FEV PPFIA3 NCOA3 ZNF629 EXD2 SAMD9 KDELR2 KCNJ4 RBM34 FTO GPR135 EZH1 ACSBG2 RAP2B ZNF710 OVOL2 LYRM2 SLC40A1 SPPL2C COL9A2 SLC39A7 PRDM7 RAB11FIP2 NKX3-1 ZNF786 SETD4 TTC4 VRK2 ZNF77 GOLIM4 CMKLR1 MRPL55 HLA-DOA SLC33A1 TPPP2 HAUS5 ZNF22 ZNF467 HIPK4 SMAD6 PRDM2 AK9 IL17B FCRL2 NKD1 ADAM17 ZNF207 ZNF554 RHOH CST2 HNF4A TJAP1 XPO7 PHOX2A LYPLA1 RRP8 NID2 MAN2B2 FERMT2 C6orf136 AGPAT1 STEAP4 AIM2 RARRES2 PIGM STXBP4 TNFAIP8 TAX1BP3 HNRNPF ZNF667 CDX2 CSNK1D ZNF566 ZNF628 EPS8L3 CEP126 NALF2 YIPF6 LRRC1 NCR3 MLLT1 MS4A2 EID2 NUP188 SLC12A1 MDM4 ZBTB17 STAG1 PLK3 EXOC1 CPB2 GNRH2 TFDP3 TADA1 UTS2R ARHGAP35 ARID5B SCAPER MTHFD1 DLL1 SPIRE1 IFNB1 WSB2 ANGPTL4 CHD4 ZDHHC15 PEA15 ZNF319 FLOT2 CST7 SLC27A1 LRRFIP2 SELENOW RASSF1 WDR75 ZNF429 UBQLN2 RNPEPL1 MMP2 KCNH8 STK38L PURG FGA ZNF112 ZNF304

Column: 41419_2023_5788_MOESM3_ESM.txt--Unnamed_122
Caption: on five independent GBM expression datasets for all the human TFs [33] (Supplementary Table **S2**)  Supplementary Table S2
Genes (831): TBC1D24 CTSS TSG101 SPSB1 WASL EHMT2 SOX5 IRF6 ZNF217 ZFP90 NUP205 PKNOX1 SACK1E PAX2 XAB2 TMEM115 HIPK4 TGFBRAP1 CA2 STIM2 TRUB1 GPR15 SUGP2 FOXN2 USP40 JMJD1C TSLIG3C CCDC80 TCEAL9 STARD7 PRPH UCP3 ZNF627 MRPL17 SMIM43 PLAGL2 ZNF708 MPZL1 MPL COL9A3 PSME3IP1 AQP2 SCPEP1 MTNR1B SPSB3 CYB561D2 ZNF784 SLC35A3 KPNB1 CYP2E1 NFIC RBMX2 GOLGA3 SIPA1L1 ADPRH NKAIN1 MMP11 ADRA1B ZNF232 TLE3 D2HGDH ADM MTIF2 ITGB2 TRIM50 SEPHS1 LUC7L NR2C1 SPTSSA ZNF711 SULT2A1 CLCN3 MS4A2 COPZ1 PIK3R2 PABIR3 CUEDC1 KRT83 MKS1 MC1R MYOM3 CAPN1 HSPG2 CDKN1B CCNF CCNP RNF20 CCDC117 DTYMK SOX2 GEMIN7 SNRNP200 HIC1 CXCR3 SSX3 YTHDC1 RHOJ NUP54 DNAL1 UBXN7 PDCD4 SMAD5 LGALS8 PGC ADH6 STK38 RRP1 CRTC2 ABHD2 SERPINA4 SKI ZFAND3 PSG3 FBXO21 POU3F3 SPRY4 GRAP ZNF532 PPP1R10 FAM13C MAPK15 ZBTB34 MIGA2 RDH13 ABCE1 RARG EXOC5 TRAP1 HOXB13 SERPINA5 DLX4 CLTCL1 AURKA SPIN3 RPUSD1 SLFN12 CRAMP1 POFUT2 FKBP6 USP48 MEGF8 CBY2 HBZ DNAJC2 SARDH BEX5 TAF8 FASTKD5 USP39 FYCO1 KLK1 SLC17A1 LAD1 TRIM37 CD226 DGKQ TNFAIP3 SLC26A4 AIRE PRC1 GRB2 SPATA31G1 FXR1 PALB2 TNNI3 MAP4K2 IDH3A GPR161 NT5C2 TSPO2 ARID5A SPDEF CLEC10A PLEC CLPTM1 CSTF2T ZNF112 GPR20 IL1R1 PRAM1 ELOVL2 ZNRF2 ASB1 ANKRD36B KCND3 HS3ST3B1 EVC HUS1B GCFC2 ZIK1 SF3B1 ZNF45 ERGIC2 TSPOAP1 TSC1 SPIRE2 STXBP1 ACTL7B IL19 MRPS30 C1QTNF1 ZBTB43 EPS15 NCOA2 CYP2C9 HEPACAM ADAM15 DNAJB14 SCGB3A1 MYT1 RBMS1 SUFU ADRA2B TNK2 P2RY11 TLX2 PMS1 ZNF785 PLEKHA4 MC2R G2E3 FBXL4 SYTL4 HNF4A RSF1 SHPRH SPACA1 PANX2 SBK1 PRPH2 HNRNPH3 SOX11 HOXB8 BTBD9 ATAD2B MUC3B RAB3GAP2 CADM2 AGTR1 SOCS4 TBXA2R CLDN3 MYO1C RHOG LPO PUS7 ATP6V1A KLRK1 ARHGEF12 PIMREG SCRT1 TIGD6 GET3 SWT1 ZNF141 CRYBA1 DACT3 CTSW REST BMP5 ZNF3 SMARCA4 DNAJC27 PSMC5 ANKRD24 CSNK1D SPINK2 LARGE2 WASF2 CELA2A KCND2 F2 SLA MED12 ZSCAN21 TMEM169 HAND2 FPGS NEUROG3 COL19A1 PCM1 ZNF621 ZFYVE9 EXPH5 AOAH OMP MAP3K7 KIF1A TCERG1 PRODH2 MYLK2 VMO1 PRRC2A TNFAIP1 LRGUK ZDHHC22 GPR25 GLE1 PCDH8 TNS4 RHOQ COBLL1 ITGB8 CSTF1 ZNF222 CABP5 MAP2K7 POF1B ODF1 RC3H1 KCNE5 RAB20 HR PCDHB11 KRT38 ZNF564 KRT86 ABAT NCOA4 AADAC RPF1 NMRK2 FREM1 ZNF599 NIPSNAP1 SCIN POLL ZNF22 LGALS9 TMEM175 MVK NR1I2 CDH9 ASCL1 UMOD ELFN2 RDX PRKD3 MAP3K4 SLC1A7 EXOC3L4 FRMPD1 RETSAT MRPL2 PSMD8 FKBP8 EIF4G1 ATXN2L ANKRD17 RBP1 TRRAP NEU3 ALDOB LTBP1 ZNF566 CD79B C2 ZNF618 TSPAN32 NELFA BNIPL CSPG5 EML2 IL12RB1 HSF2 SLC15A2 GINS1 HIC2 H2AJ CLASP2 CELF3 PRDM7 RFPL1 PREP MBD6 GNB1 CLSTN3 CDCA7L GTF2I SFTPC GJA10 SEMA6A PIK3C2A ZNF800 SCN3A CLNS1A SLC7A7 SPC25 TANC2 SPATA17 ATAD2 ZNF592 HNRNPUL1 SLC26A8 CCL20 APBA3 DSTYK TSR3 MYL10 CS ABCB10 FAM43B SOX9 TTPAL SIRPA TNNC1 MS4A1 FNBP1L GFI1B GTPBP4 CCDC9 OR2T11 SLC5A7 MC3R BLOC1S4 FCAR LPP SLC47A2 CELA3B TBL1X POLK CCL2 DLL3 BMP7 PARD3B UGCG PYY CCL27 CHRNA4 PDIK1L ZNF430 PTGR1 PRELID3A CLIC3 HSPB3 ROR2 PRKN ARHGEF26 PRDM2 GSPT1 EFR3B AP2A1 PPP2R5C SLC45A2 SEC61A1 JARID2 EHD3 GCG LHB MAB21L3 ME2 COMP NKX2-8 SAMD12 CFLAR GINM1 SEC61G RPRD1B CRYBB2 BIN1 DDX42 FAM107A MYCN MGAT3 GNRH2 SLC32A1 SLC22A14 MORC2 METAP2 HTR1B RPS6KA6 DPP8 ZNF276 PPP2R5B PDCD1 CCDC97 HSF4 ANXA5 E2F4 PABPC3 ZNF24 MID1IP1 BRME1 MYL2 SLC6A6 SYT17 TDRD3 DEGS2 KRT13 DLST KNG1 NUP133 LKAAEAR1 GIMAP6 TUBD1 R3HDM1 FUS FILIP1L NXN KCNK2 NR0B2 KRT33B ALCAM SPAG9 KEAP1 CLCN1 PRXL2C SIAH1 KLK12 SPOUT1 GLT8D2 PANK1 KLC1 TEAD2 ATP1A2 IFT140 ZNF462 CTNNA1 AASDH BCKDHA ALDH1B1 MME RNF19B BAG4 CYP3A43 NRAP AMBP BASP1 FLYWCH2 PITPNM3 USP33 MISP LAPTM5 IKBIP TM9SF1 GIMAP1 HIBCH FRMD5 ZNF44 COL4A6 CDHR5 MTHFD2 FGF18 CFAP276 BMP4 GARIN4 CLK3 BMP8A RBFOX2 IRF4 NLE1 THBS1 NFKB2 ATP7A ANKRD35 PMPCB AKAP10 RGS12 RBM10 ACTG2 CD79A ZNF250 DSE MAN1A1 ZDHHC23 ORAI2 ZNF770 MRPL13 MIER2 MKRN2 PIK3C2G POU5F2 SDHAF2 ERH FEV SH2D1B SS18L1 TMCC2 HMGB1 FGF6 CD177 TAS2R4 FSCN3 CNOT8 NSD3 MTO1 CASKIN1 RIC8A TRAM1 SLC39A6 TYR CLC RAB6A TSPAN3 BARD1 KASH5 APOL4 STRN4 TBC1D1 GPATCH2 DUOXA1 HNRNPA2B1 ZNF275 BTNL3 RMC1 PSTPIP2 NCR2 SPAM1 HYCC1 OR10A4 ZNF573 PAPOLG NOL8 OCIAD2 ELMO3 SYNE4 PMEPA1 NPAS2 RDH10 NOTCH1 BTLA VAT1 SMC6 LATS2 EXOC8 AKT2 MLANA OPRPN COL3A1 AARSD1 C8orf33 ZNF503 ANXA13 CAPN15 UBE3C RUSF1 ACE2 C4orf46 THUMPD2 PPIF TLR6 ACAA2 BTAF1 P2RX7 RPS14 CMTM6 HNRNPUL2 NLRP1 DYRK1A CDX2 GRID1 PKDREJ TIMM8A NCOR2 GLA KCNJ5 NMB ANXA1 RHOB CHRNA6 PPIP5K1 OR2D3 KDM3B ABCB8 ZNF20 ZNF589 LHX1 VTN HCN3 U2AF2 SLC6A8 AMH WNT6 MMP9 CD2AP DDX56 SF3A1 RAD50 IRF2BP2 RAB21 FBXL6 EDA NDUFA9 KRT2 NDUFA3 VPS72 NOTCH3 MRTO4 GRIN1 PLSCR1 MGA ADPRM USP10 EFNA2 LONRF3 KIF9 SNX18 EIF3L SIGLEC9 HNRNPA0 PLEKHG5 USP16 CYP3A7 TEX28 GOLPH3L DOC2B WDR35 THAP1 PSMD5 SRSF6 ADGRA3 LRP2BP TDRP AMFR LHFPL2 RAB3GAP1 MAST1 PDILT PQBP1 PIPOX BET1L FAT2 ATP6V0A2 CIITA ZNF473 SHROOM1 ZNF823 RUVBL1 RAX2 ZNF91 NR3C1 ST18 SMAD1 CYB561A3 FBXO41 ZHX1 FOXP4 GNAT1 CDC42EP2 TBP CFAP410 ZNF750 CACNG8 EGLN1 USO1 ADARB1 METAP1 RBM47 HK2 MAB21L1 ZCCHC14 PURG CHRNB2 BMX TADA1 MEX3B PALM3 H3-3A TRIM32 ESR1 CSRNP2 POGZ TCN2 GSPT2 AQP4 ZNF300 TREM2 PDCL GALM SLC33A1 MOAP1 SPPL2B APOL2 CAPRIN1 NANOS1 CTC1 HNRNPDL IQCC BTBD16 PCDHGA3 PAF1 YTHDF1 SOX8 FGF17 EEF2 CANT1 GPR173 DDR2 NT5DC2 SART3 CLBA1 RRN3 DPYD LAT2 GJC2 PHF21A RGL3 RPS6KB2 NDUFA12 DUSP4 PIDD1 CD101 ZNF83 DEPDC1 EMSY GRIP1 MAN1A2 TCF12 ZNF236 PEX14 CASK ZKSCAN4 LIMK1 CLCF1 TTLL10 TTYH1 RGL2 LIME1 EPRS1 MAP4K3 TMEM14B AGPS KIAA1958 SLC2A10 ORC6 FAM163A ZNF26 ADM2 NCAPH2 PIP5K1C EEF1D

Column: 41419_2023_5788_MOESM3_ESM.txt--Unnamed_123
Caption: on five independent GBM expression datasets for all the human TFs [33] (Supplementary Table **S2**)  Supplementary Table S2
Genes (835): TNFRSF1B GRP HTR3B RAC3 RBMXL2 CNGB1 DMRT1 PUM1 MEX3C RNF149 SIRT2 PCDHGA7 FOXB1 MISP MYF5 RWDD2A CLCA1 CRYAA XPNPEP2 TPRG1L MIS12 HR CHID1 EXOSC10 DOK5 CCDC3 PCDH7 CLCN5 ADAP2 ARHGAP31 METTL1 TAAR2 SQOR CWF19L1 SCRT1 MFSD12 CLCN3 GNAI2 ASCC1 PKMYT1 NPC1L1 MLLT11 METTL8 MYBL2 IRF2 KAT6A KDM5B ERO1A STX2 STH ACP3 EPHB1 ZNF551 VGLL4 KLHL17 CENPK FBL CD3E INPP5K CREB3L4 SCN4A LRP2 PPAT NOBOX KRABD2 SCAMP5 LHX5 IGSF6 PPDPF RBPJ ZNF646 RHO ZCCHC4 PHYHIPL TSPAN8 RALGAPA1 JMJD1C FASLG MOB1A PTCD3 LRRC4 ASRGL1 CUL5 NAP1L2 ECT2 CNMD ARL6IP6 KCNK1 SLC25A47 KRT73 CPEB3 CPNE7 SPEN HTN3 AGTR1 FGFR4 CPA2 CDC42EP5 H3-4 DNAJC16 BPI TAB1 USE1 GPR176 PKN2 STATH PAX7 CEP126 DDX50 ZNF138 PDCD2 TTC3 ZBTB22 AMMECR1L TMEM45A GTF2B PI4K2B HOXA3 TTC7B ZKSCAN5 NEB TCERG1 SPMIP4 OR2L13 MYOZ1 HAND2 SMARCC1 MC2R NTRK2 BTF3L4 CBX4 ULBP2 NALF2 PSCA CEP350 ICAM2 LRFN3 BCOR DPH7 NAAA RNF128 SETBP1 ADGRG1 RAP1A HIF3A CCDC138 C16orf86 SOBP GCFC2 DMAC2 ZNF10 HTR3A PUS3 RNASET2 MXD3 RRP1 UNC13A GLIPR2 NRAP FAAP20 GPR25 KLK11 PAXBP1 RDH14 DICER1 ECE1 ALS2 SPATA31E1 SLTM FLT3 CERS5 RAPGEF6 ZIK1 PACS1 ZNF672 ZNF808 CNNM4 CCDC85B ZMYND19 CLIP4 BIVM SORL1 POU3F2 BORCS6 FST SNAPC4 SLITRK3 COL27A1 TMX1 ZNF536 SLC25A20 DZIP1 ZNF585A LYRM1 ZNF670 RBM5 ATXN7 GTSF1L HM13 NCR1 RAB40B ENC1 NLE1 CKAP2 ZDHHC21 WIPF2 ITGA6 TNPO2 PKIB TDRKH NACC1 PGAP1 SIRT1 APC2 RAB3GAP2 TERT PPP1CC ZFP36L2 COL4A3 LSM14A PANK1 NDRG3 PRPF38B FGF21 ALOX5 ZNF160 CHML CRAMP1 RGS3 ZBTB5 SASH3 PRR14 IL36R SNX29 CDCA3 ALMS1 ENG PWP1 CACNA1A SAP130 HEY2 TRIM32 KAT6B WRNIP1 GARRE1 ARK2C ARFRP1 EBP GRAMD1C PSG9 PLK1 GLP2R FUCA1 NOP56 ARL5B HGD COL4A1 EXOSC6 MEX3D CR1 LILRB3 POLR3C SMARCA5 VASN TBX6 RPE TTC9C MYL3 MTMR8 SEPSECS ZNF208 SERPINB1 OR1F1 ZNF823 NRP2 HPX DDX41 GRIN3A ATM STIM2 LHB ZNF696 CIC DHRS7C EFNA2 FAM3D MYNN RRS1 GINM1 CST3 PHTF2 NRCAM MORN1 CRYM SLFN12 ZBTB43 CHRND KHSRP CCDC60 TBC1D25 UCHL5 AARS2 TMPRSS15 CXCL11 ADNP2 THAP9 GPNMB MRPS22 BABAM2 IGDCC3 BRIX1 HTR4 SYTL2 ZDHHC24 ELF3 PXDN NAA40 CCL17 USF2 GYPA CEP57 RPL38 RPL37 NKRF ZDHHC18 PPP2R5D TTF1 FGF4 GIMAP2 GRIN2C CDX2 SHCBP1L IVL MAPK8 MIOX ZNF3 HARS1 TMTC1 ZNF274 RIMS4 HNRNPU GPR68 SPIB MAPK14 PDCD11 SDK2 FPGS PPM1B SLC25A16 CYP24A1 WIPI1 ADAM11 CPA4 MLANA DNAI7 NDC1 FGF22 STK11IP GRK6 KDSR CBX1 ZNF835 AADAT DOK3 ADD1 NRL C1orf50 EVX1 HCK ANKRD11 KDM4C KMT2C KRT12 IL2RA DNAAF8 SLC5A1 NMI ZNF789 FSTL5 SYT15 ARID2 CEACAM1 RHOT1 STMN1 PDCD2L MRPS14 FHIP2B TRIM29 ABL2 MCL1 ETV6 ZNF23 NDUFA5 KLK10 SLC8B1 KCTD17 DBN1 IL36A PEX11A KDELR1 CEP44 ZNF582 SERPINB2 FGF8 CELF1 TCF7L1 TGM2 TTLL5 OR4X2 COA5 CCR6 OR7A10 TOP3B CALCA CPLANE1 ZNF358 C11orf87 NR2E3 CABP2 PCDH1 CCL11 MRPS31 RBM15 UBXN6 FAH YY1AP1 SPATA17 ABCA2 EGLN2 FES SLC39A9 MEX3A CTBP2 BTAF1 BTBD2 SALL1 DMBX1 C15orf40 ZNF784 BRWD1 SF3B4 CRACDL EPB42 PIK3C3 PIGR SERPINB13 TNNT1 OR5I1 MEOX2 ZNF273 KLK4 MEF2B SGF29 ZNF362 OR10J1 LIAS DNAJC2 IVD MGAT3 ZNF639 RPP30 SP7 G2E3 SOHLH2 CFTR ADAM12 MAGEE1 NAMPT SAP18 LMOD1 PGF MYH13 DNAJB5 SOX12 TGFBI CD19 MAN1B1 KANSL1 ARAP3 RAB39B TACR3 ADRA1B TENT4A KRT34 HINFP BFAR ZSCAN9 SMYD1 NOVA2 CITED4 PON2 COL19A1 TEX9 EIF3M QRICH1 RUNX1 NDUFB2 LMAN1 CD300LF BGN TAB2 KMT5C TMEM267 ZNF785 ZNF500 REXO1 PLVAP AMH JTB SALL4 GDAP1 LILRB1 SPAM1 MED16 ZBTB32 TM9SF1 LARGE2 ZNF787 UGT2B11 ZNF518A PRB3 GANC SRPX2 ST3GAL2 RSAD1 KIF21B MSL1 GRM6 PCYOX1 ZNF431 C6orf58 TMCO6 TMEM160 PLXNB1 PLAGL2 CANX HCLS1 ZNF664 YY1 HSP90AA1 SIRAL1 DEPDC1B EPB41 SBNO2 FANCM POU4F1 XPO1 IDS SLC18A2 ATOH1 OTUD4 CRYBA2 BRD4 SMC5 GPR155 SGPP1 OR10A5 USP34 YTHDC1 RASEF ADNP SELENOW KRT83 CDHR5 NPPB ACTRT2 SEMA6D FAM161A PTPN4 COIL TXLNB MPL UBALD1 UGGT1 PRMT8 ZNF34 AUP1 GFI1B ZNF140 ZSCAN16 SLC22A6 UBOX5 PTPRCAP ZDHHC15 PRKAR2A SIPA1L2 SRPK2 SOCS7 UBN2 APLNR TEX10 ZNF827 FOXE1 TTC16 CUL3 TAF7 SNX2 ZC3H7A CELA2B MARVELD3 TLN1 FLNA TOX3 RHOB C19orf25 FANCA SLC26A6 CRABP2 POU2F3 COX6B1 CLDN18 NFYB CARM1 CRYGA MDC1 FOLR3 NOTCH2 TMED2 TRIM40 SENP5 SEC31A ACY3 CBARP ZNF385B DIPK2B TMEM115 SCGN TET2 SMARCB1 NFIB ZBTB7B OPRL1 EN2 ENTR1 TCF7L2 POLQ CTNNA3 GNA13 SEMA6C ZDHHC22 NRAS TCF12 DIP2B ADORA3 PRMT3 GHSR ZNF547 SRPK3 FCN2 PIANP SOS2 SNX20 GNAS VGLL1 RNASEL NCR3 TRIP11 GLP1R TMEM41B DOLK SLC2A1 GPR132 SEMA3D CIMIP1 ZNF653 MIB1 IL17D ZCCHC3 LMTK2 MINK1 PDE4C POLE2 POLE ZNF296 MMP11 PHLDB3 ZNF260 RTRAF ITGB4 MC5R ATG12 NF1 PARD6A IFI30 PPARGC1B GRM4 TMEM154 MLN TRAF2 SH2D2A SBK1 DUSP15 IL1RAPL2 TOP1MT GABRA1 SPC24 S100A11 C20orf204 CD28 TMX3 CAPZA1 ZNF121 DGKD TADA2A FGFBP1 ZNF335 LANCL1 SYCN LMNTD2 UNC93A COL5A3 CFP ZFYVE28 SKA2 NUP62 MPV17 MLLT10 KRTAP4-1 LRP1 GOLIM4 PIK3CA ERN1 BARX2 CABP5 ABCB11 VAV1 DMTF1 SPINK5 ZSCAN21 YES1 GDAP2 PBX1 SLC39A1 GUCA2B CCKAR SLC6A1 LRRC43 TARBP2 MANBA IFI44 GLRA2 NFKB2 PRSS16 NMRK2 ZNF708 ZNF747 ARIH1 ZNF7 C1orf116 ZNF281 PHLPP2 COMP CDH12 POLA2 VANGL2 CXXC1 ZNF326 NEDD4L TMPO NBEA MDGA2 EML2 RRP15 NCBP3 INPPL1 ZFAND2B AGPAT2 TTBK2 PRG2 PITPNC1 CCDC13 IL12RB2 ZCCHC14 TAF1A LOXL4 ARHGAP32 STT3A RPS16 SYN1 GRK2 ZNF347 MAPK11 CASR CFAP57 MLH3 ACAD8 COL5A2 FOXD3 TXNDC16 MTNR1B PSTK SEMA5A TBXT CFAP410 NOS1AP RNASE4 ZBTB18 SSTR4 CROCC ATP6V0A2 FMOD LRIG1 LCK MAB21L4 KRT3 ZXDB LMNA DNAJC7 SH3PXD2B STK11 DHX15 UNC79 KRT4 SLC26A2 BEND7 TMEM79 AEN SARM1 ZNF222 CTSZ CD226 GPATCH1 FHL2 NAT8 MYO1B ALKBH2 CA10 ASCL2 HPS4 IBA57 MED1 GON4L METTL2A TIGD4 JADE1

Column: 41419_2023_5788_MOESM3_ESM.txt--Unnamed_124
Caption: on five independent GBM expression datasets for all the human TFs [33] (Supplementary Table **S2**)  Supplementary Table S2
Genes (843): PIAS1 EXOG HNF4A IDE TEC GLT1D1 PAPPA CREBBP AMMECR1L ZNF230 SARM1 G6PD ARHGDIG ASCC3 KRT86 DROSHA SOX18 NFIX GPS2 SOWAHC TSSC4 TCF4 BORCS7 ZNF20 ZNF763 COL18A1 TNRC6A ZNF84 ANXA11 MORN4 DTX3 MPPE1 KCNH4 NR2C2 PRPF31 TREX2 PDHA2 SECTM1 ZFR AMPD3 ZNF641 MTERF1 ZNF26 CDCA4 APPL1 UTP20 COG2 SASS6 UPF3A HMBS NPHS1 ZNF140 ZNF418 LTK SETD2 ZNF114 SETD3 CALCR SNAP91 EPHB4 PVRIG DENND6A RXFP2 TMEM38B C18orf54 PLXNB1 YARS1 NT5E LRRC40 RGMB LHX5 TOPBP1 OGFR PHF21A SLC16A1 PRIM2 KCNN3 ANKRD45 ALDH7A1 FANCL GFRA4 SLC7A7 LRRTM2 HMGB1 SLX4 ARHGEF12 HTRA1 PDHA1 BORCS6 PFDN4 LTBP3 ZNF227 ZFP64 HCN1 GOLGA2 CRYBB3 PTCHD1 SHD ZC3H11A FARP1 AMOTL2 ASPN GPATCH2L ACTL6A HNRNPU HIPK2 SHANK2 EIF3E DND1 ZNF800 HCRT SLC5A8 P3H3 RABIF LMOD1 ADGRB2 KLK13 RASGRF1 TBX10 STING1 RBM28 OR2H1 AGAP3 HNRNPK CIMIP4 YIPF5 MED12 MAPK4 ZNF837 MAML1 KCTD10 TMEM131 SH3BP2 RUVBL2 TRPS1 PPM1D TFF2 ZNF43 DDX19A GOSR2 C2CD4B MROH7 SLC2A10 KMT2C RPLP2 GATA5 GATA2 ASF1A TMC6 CEP112 EPB41L5 POLD1 THSD7A PIWIL2 PERM1 PDCD1 GLRA1 COL4A2 DPF3 RBM22 DACH2 MS4A6E PMEL ZKSCAN2 NUP133 INKA2 GPATCH3 KIAA0753 ZNF579 MSRB3 FBXO42 ADISSP CELA2A PNMA8A POLK COLEC10 MORF4L2 ZNF567 SAFB2 HOXD9 ZP1 SPDEF EVX1 LCLAT1 TOP1 FAM163A USP10 HIRA ALOX15B TAGLN3 GRIN2D ZNF771 SF3A2 MYH9 CEBPB PRKG1 SIPA1L3 CALY HTR1B KIF1B CISH MTCH2 GDPD3 MFSD1 NDC1 B4GALNT1 CD80 KCNK7 YY1 ESRRB HCN3 CRYBA1 CFAP210 FAM135B RAB33A RFC5 FAM117B ZNF41 TRIM3 CTDNEP1 OR10H1 UBXN1 C1orf210 C1QC AMN CLCNKB GRM8 JAKMIP1 LCT CWC27 DPEP3 DOCK11 NDUFS6 NEMP1 NAT10 SPMIP3 HNRNPA0 CCNB2 CSF2 EVC CIITA AURKB DDX11 ZNF639 MUC6 ETF1 PDLIM5 ZBTB20 DDX39A MPL PAX6 ARAF ECT2 AGXT GDI1 WDR59 SALL1 TBX3 ADGRL3 SMARCA4 SIK1 ZNF83 MYO9A DIRAS1 SCN3A CYP1B1 ZFY TADA3 BNIP3L KDM4A ZC4H2 NXPE1 SNRNP200 MOB1A ABCC2 SP100 REN LMNA NDUFAF7 PSG4 KIDINS220 PDE10A DTD1 KCNK12 FGFBP3 FAM53C GPR31 SIRT5 TMEM131L PTPN3 TMCC1 KLF3 ZNF701 CCDC116 CLDN6 ZMYND19 SOAT1 UACA USP42 NPC2 PMS1 NUP188 KCNH6 ZBTB18 HSPA14 COL10A1 TESK2 CDC42BPB MUC3B TEX11 RRAS POMT2 METTL13 TMEM161A RET RDH10 GPR161 MUC5B FOXC2 ATAD2 CNTLN MMP11 HK2 CHAT OR2J3 TAB1 CPSF1 PCSK9 NUDT17 AMPH CD40 SLC35B1 FABP1 UPP2 MGA CALCOCO2 DCX GUCY1B1 NPAT ANO6 TICAM1 DAZL NCLN EML3 FAM76A PKP1 ZNF354A IGFALS SCRIB CDC37 AMPD1 LRRC75A CACNA1H ADRA1D EDRF1 CACNA1C ZNF92 CCL21 PGLS S100PBP NKIRAS2 CD226 MUC2 DENND2B ATP8B1 CLEC4A RPAP1 OR10C1 SHROOM1 CNIH2 MBD3L1 GJA10 TBC1D2B UBR7 CA7 LTN1 LHB NIPSNAP1 KLHDC7A MTSS2 ALAD TYR RHOBTB3 SLC39A1 LSM10 HES6 TTC31 CRYAA CCDC126 VCF2 P3H2 FAM131A PPM1M AURKA UPF2 HNRNPC GPR155 FAR2 NEDD4L COL20A1 SDHAF4 TPM4 SSMEM1 ARFGAP2 ELAC1 SLC8A1 ZNF721 THAP2 STAT6 CHRND TRIM38 MED16 GSPT2 DNM1L CTCF FPR2 C8orf58 VPS39 CDNF CEACAM21 UTS2 KIF15 ETV1 ZNF317 EPPK1 C19orf18 VN1R1 KDM3A COA5 SORBS3 ROS1 ANKRD34A KRABD5 TM2D1 CCDC13 ADRA1B GSTO1 TRIM17 FOXI1 POMT1 CSRP2 ZNF177 SMAD4 OR51G1 ZNF573 TSPYL5 SP110 SEMA4C SFR1 ZNF627 LRP3 ADGRE2 MS4A2 PRRC2C FGF5 GIGYF1 CYP4F11 CYTH3 FGF18 SETD4 GJB3 GIN1 COL23A1 TRABD AK9 ADGRG3 SEMA6B MS4A14 DNASE2 TRIM23 SSTR4 LHX3 IL15 LMAN2 YIF1A CHSY1 MTAP SRPK1 FAM222A STK32C PLCL1 ADGRV1 NCR2 SLC30A4 MYL2 CDC40 PPP4R3A GRK3 TOMM70 NSUN6 ZNRF4 HIP1R NUTM1 RANBP10 CASKIN1 ZNF586 CNTROB FCGR2B HYAL1 XRN2 HDHD2 DKC1 SLC25A27 FCRL2 HECTD1 PHKG2 SNAP23 MTERF2 TOP2B PAGE4 NLE1 GTF2B SOX1 ZNF439 DPF2 EMILIN1 RGS7 ZNHIT2 CCL24 STAB2 ZNF646 DNAJB4 ITGB5 RBM12B ZNF561 NKTR RNF11 SH2D1A R3HDM2 FBLN5 LYPD3 PNN ARK2C ZNF462 NDFIP2 TASP1 LY96 POP7 HOXA9 RAX YEATS4 QSER1 NR1I2 NUP42 BRD3 ZNF512B ZEB1 TOP3A SIVA1 FGFR4 CTSZ RC3H2 GK2 C6orf62 ITGA2B YTHDC1 KDM5B SRF USP47 CHRNE NGLY1 MVP RUFY1 CAPRIN2 ZNF667 CCDC80 ALMS1 RBPJL PCK2 UPK1B SAG B3GNT3 ARMC8 GPR137 SLC6A13 MATR3 LAD1 ADAP1 LILRB4 TNRC6C CDYL PDK1 HIC1 BMAL2 MTREX PDE4C SGO2 ST6GALNAC4 ATR DDIAS ZNF688 THAP9 KDM4B HMGXB4 TANC2 CNNM3 TBKBP1 KHNYN FUT3 KANSL2 GABRP PRUNE2 AOC2 PTAFR ADAM17 AP2A1 SRRM2 MIF4GD NEU2 PRIM1 FPGT SCG3 ZNF136 ZNF585A SS18L1 NXPH1 NCAN CHAF1A MIB1 FSTL4 STX6 JAK3 ZNF628 AQP2 EP400 ZNF615 ENTR1 GORASP2 C3orf62 KRT81 RAD18 ACAA2 VDR NOVA2 PNKP NOXO1 HDHD3 CYBA NRL ZBTB35 FOXE1 SLC16A2 DDOST PRKAA2 CDH15 GLA SETX KPNA6 AGRP LYZL4 GABRA2 NUP54 LRCH4 SIGLEC7 POLR3B CNNM4 SOX8 RUSC1 SPINK5 PIK3CB MS4A12 NARS1 PRRX2 INPPL1 NHSL3 TSKU NKD1 ELAVL4 CALCOCO1 GJD3 ABCD1 OTUD3 PIGR FAM168B RPAIN HDAC4 ISG20L2 BPIFB4 GBP2 LILRA3 MISP RAD50 HOXB1 CRYM MAGEF1 PLXND1 DVL3 ALDOB DACT3 DHX16 TTYH3 TAS2R19 ANKRD24 SRR DENND3 SPN FGF3 GUCA2B CORO1B AKR1C2 FGF12 APOBEC3G RSPH6A EMC10 LIFR NEU3 FOXS1 NMRK2 KRT2 DOCK6 IRS1 BTNL3 PLPP4 SYDE1 TRIM50 SOX4 OSBPL7 DNAAF2 PCNP SERPINA7 OXTR ALX3 TCF12 TCL1A SLCO3A1 SUOX ZNF174 RAP2C CEP250 UCHL1 ATP11A CD8B R3HCC1L SMG1 SRP9 MLN MYH14 SLC34A1 ANKRD13B MED27 MAPRE2 TACC2 NPL AKIRIN1 CST4 ZNF135 SNW1 NR2E3 SLC4A5 FBXO36 STC2 MPDU1 MTFMT IL19 ZNF286A PCGF6 PNPLA5 IFNB1 ZNF232 CYP2A7 COL28A1 HAUS5 PCGF2 ARHGAP32 CCNJ ZNF414 KAT6A CDH13 POGK VPS33B POGLUT3 PLCXD3 CCL16 TRMT13 S100A7 MFN2 REV1 VCPIP1 MEIS1 DIAPH1 KBTBD6 FBXW11 VPS13D CDK2AP1 VPS45 WBP2 CEP72 STRBP KLRD1 ZSCAN10 KLHDC1 KREMEN2 VANGL2 TCF3 CSNK1E ANKRD28 TENT2 ZNF518A PPM1B ANKRD16 PDLIM7 LMO7 GIGYF2 TRRAP ZFHX2 MSH2 SCNN1A TNNI2 HES1 CSNK1D KCND3 C6orf52 CTSB MNAT1 WDTC1 FNDC3B AP1S3 BOLA1 STX11 CEP68 EIF2S3 BRMS1L LRRFIP1 CARD14 PPIL6 ZNF300 NUDT5 EDDM3A ECHDC3 THAP12 CPQ BHMT TMEM87B USP39 KIF12 PPAT ELANE NRAP ONECUT2 DHX40 XDH CDKN2B EPHA1

Column: 41419_2023_5788_MOESM3_ESM.txt--Unnamed_125
Caption: on five independent GBM expression datasets for all the human TFs [33] (Supplementary Table **S2**)  Supplementary Table S2
Genes (821): SCYL2 METAP2 TMEM39B ZNF320 CUX2 PPIP5K1 ZNF285 ITGB8 H1-7 GARIN3 LSM4 LDHA NCOA1 ZNF12 FRY DMPK SPINK1 CDC25C NLE1 NLRX1 KRT16 GALNT10 CFAP410 IL36A SLC38A6 ZNF462 AFF3 SIX3 TRIM2 DNAJC3 ZNF775 DOCK7 DICER1 MINAR1 PPOX TMPRSS6 INTS8 PGM2 KCNJ10 DRD2 PHLPP1 MOB1A CSF1R WFIKKN2 TCIM HPCAL1 LTAP1 OR10K2 PIK3R1 IRF9 JUND ZNF529 SVIL CAP1 CHST3 LTB4R2 ZNF492 MMP26 MPP3 DTX3 ADGRA3 NTNG1 MOS ZNF660 PRDM10 ZNF784 PTGDR2 TNFRSF13B RCHY1 NPR3 ADPRHL1 CRYGA LILRA2 ZNF468 CELA2A APBB3 CARD14 NR6A1 ZC3H18 TRPV1 HNRNPA1 ZNF100 AVL9 MAP4 SLC35B3 HAT1 INSL3 ZNF184 NCALD SIGLEC9 QKI RBAK IKBKE IDE CBX1 KAT6B C22orf23 MROH6 CD93 NPM2 SYT8 SGCD ERN2 PRP4K BFSP1 TRAK1 ATAT1 CLK2 GSG1 DET1 CNOT3 SBF2 LHX5 CLMN TMEFF2 CELA2B PRDM11 KLHDC8A PIP4K2C ACLY SLC17A9 FOXD2 HNRNPH1 EI24 ATL1 USP16 HOXB8 CASC3 BCL9 NRAS NOS1 TMED1 S1PR2 TRIP13 SF3A1 TSLIG3C RPL24 DBP ZNF682 EP300 CLDN18 PGLYRP1 CFLAR PAK2 RNF146 CX3CR1 SLC7A7 GTF3C3 RALGAPB OPN3 AFF1 RUFY3 SNX12 KCNH6 GRINA GFPT2 SLC9A6 STX6 NUDT21 C6orf118 POLRMT CD8B HTR6 P2RX2 CEBPD TAF6L TMEM170A TNIK PROSER3 INTS13 NOL11 IZUMO1 CASP3 RBBP6 ZSCAN2 KCNAB2 ABCA13 TMED4 ZNF581 NKG7 CHLSN ARID4A SMPD3 ZNF823 PIK3CB ANGPT4 TEX13A CD1C PPP6R1 SASS6 NUP133 MED6 BET1 TIMP1 ABCF3 ALDH3B2 SPINT1 AXIN2 LEPROTL1 CNPY3 CHAF1A NR5A1 PTK6 HLA-DRB4 DEPDC4 SRI NCOA2 ZFP82 KLK15 VANGL1 TMEM207 UBN2 TIPRL PPP2R5E NKX3-2 GPRIN2 CUL4A CDX4 P2RY1 CACUL1 STRN FGG WDSUB1 ERCC4 TTC27 BRPF1 TBC1D8B MLLT1 HSD11B1 HNF1A ZNF248 POLR2B CPA2 ANK3 ANKLE2 MUC3B ZNF615 SPAG4 SOX12 HIBADH SLC28A2 SLC12A4 RIMKLB ALDH1A1 ADCK5 TLCD3B PRKCD CPNE2 TFAP2C SEPHS1 VPS26C COMP DSP PLK3 OCIAD2 KCNB1 CDHR5 NACA2 NBEAL2 ADGRB3 SLC29A2 ZNF358 C1QTNF7 ALS2CL OLFM3 DKK4 PTTG1 TNXB NMUR1 TM9SF2 SPRR1B HEY1 RIC8B NOL6 TFF2 ZMYND11 OPA1 SUPT5H FRMPD1 AS3MT PRLH TRIM38 MAGEA12 SIRT1 ZNF160 FNDC1 TRIM33 TOP2A NSG2 OR10J1 SCAPER MELTF ITPKB STARD10 SCUBE3 ZNF594 KLF10 ESR1 GLT8D2 CLDN6 DGCR8 CEP97 ZNF202 KARS1 PRDM4 TOPBP1 GID4 FLNA LRG1 DLX4 TMC6 AP3M1 PHF21A TFB2M SNX15 FOLR3 AXIN1 CCR3 PLAU FAM89B UBOX5 MED27 DMTF1 COL4A4 ZBTB4 CELF2 FBXL7 RDH14 ZNF821 SYT17 MGAT1 WNT11 TAF1B UBXN7 ZDHHC22 ZNF507 HAPLN4 COL5A1 TUBGCP5 PMF1 AGAP3 ANXA3 NPNT CALCOCO1 SLC16A3 NUP50 SEC24B PDCD6IP LYAR ZNF441 MARCKS TXNDC12 CYTIP PBX1 EBF2 ELK4 G2E3 ZNF205 TBXT APOL2 KMT5B PLEKHO2 SNX2 CLDN14 PPP2R1A CSNK1E CCNE1 KRT6C BCL2L2 LRATD1 MEGF8 UBP1 RFXAP KIAA1755 IFT122 S100A4 TSPAN1 ZNF625 AGO2 PDGFRB ZNF319 KRR1 CCL17 LY6D CTSB MSL2 EPHB1 FANCA HPF1 SLC25A53 WWTR1 SLC35A4 TBC1D16 IRF4 GEMIN4 PLA2G3 SOX21 TRO MIB2 LRFN4 JAG2 PITX3 ADRA2C CFHR5 UPRT GDAP1L1 ELP1 HCFC2 SRF TACR2 PI3 JAK3 ZNF713 SOX3 CD1B SMAD5 TIAL1 GZMK KCNJ12 IFNLR1 MRPL44 TDRP STAT1 LRCH4 ENAH TNKS ILF3 PPP1R35 UBXN2A MRPL45 VPS45 ZNF143 ZNF112 PROX1 TMEM131 PKP3 SRPX2 SCRN1 TMC8 ENTPD5 LRRC49 TUBB3 SWAP70 HDHD5 CYP4A11 GARIN4 KRABD5 ANO9 RGS17 SERP2 SLC38A11 MBD5 PRB3 CPNE7 POU6F1 THRA NUDT8 MRPS12 FGF21 NOL4L PCGF3 ST6GALNAC3 ZCWPW1 POLD1 GRID1 XPNPEP2 IL37 ASCL1 COG4 NFKBIL1 KIF27 DPY19L1 ZGPAT ZSCAN32 RAB25 NMNAT1 CLDN7 TRMT5 CRYBA4 SLC5A1 NID1 DAP TMEM59L NLGN1 YY1AP1 HK3 PROSER1 CST1 CRYGC CBX6 POU3F3 ABCG4 INO80B VIL1 SIN3B MDH1B NCK1 TNFAIP3 ABI3BP CREB3L4 ZNF563 HLA-DMA COL2A1 CXXC4 MYB EDDM3A BRMS1 HIPK1 SAE1 AGER CTCF NCAPG UGT2B10 ZNF609 TSHZ1 MAMLD1 SSTR3 FRAT1 NFYB CCDC7 ZNF74 ZNF83 ZKSCAN7 CHI3L2 TIGD5 PRSS58 MAGEH1 SCN10A DENND2A MYNN JRK EAPP STH DKC1 ZNF43 EIF2AK2 GJD3 MAL TAS2R10 PABPN1 EPM2AIP1 MOAP1 ADGRL2 WDFY1 SEC61A1 ZNF76 PIAS3 KCNK5 FZD9 KBTBD7 PLK1 ABCF1 SLITRK5 PDPN RBBP8 TP63 MS4A7 CLBA1 RPL14 KRT6A LILRB5 NIPA2 CD163L1 CDC42 ZMYM1 ADAM8 RRN3 FGF14 BBS4 DYNC1LI1 TTC23 RNF38 CDK3 FCAR PCNX4 ERI1 RLIG1 SUPT7L FABP1 SKA3 STEAP3 HNRNPU ELP3 HCLS1 PTMS RAF1 RBM14 TNFRSF1A NLGN2 SCAMP2 SPTSSA LAMA3 HOXB3 RHAG WNK3 FCHO1 EP400 VEZF1 EVPL ADNP2 PDE7B ZCCHC14 E2F3 SCRIB B4GALNT3 TACC1 SFMBT1 NLRP5 ZNF560 ABCB10 SENP6 ZNF442 DHRS9 DAD1 LRRTM1 ARHGEF4 SLC16A14 ZNF607 GPR37L1 UBQLN4 PIAS2 NRL FNDC3B TBX6 TRIM6-TRIM34 IRF3 SLC38A5 MMUT EVX1 VAV3 PSG9 ZDHHC4 KLHL4 GP2 RAC2 CRYBG2 DCTN1 PARP14 PLK5 KANK3 NUAK1 ZC3H4 SKI EIF4EBP1 DHFR2 TMPO PPIG PIKFYVE GSK3A KDM5B TRPV6 TUBD1 PCYT2 HS6ST1 LITAF AJAP1 KIAA0319L IGSF9B PQBP1 SOX2 DVL3 CHRNA4 WASF3 HDAC1 EMP3 PSKH1 RUNX1 COL9A2 MATR3 SPPL2C KLRC3 PRMT1 NMT2 ZNF551 TRHR BBS7 FLT3 LOX NR2F6 JAG1 RRM1 TBX5 ARFIP2 BIRC7 RUNX1T1 POLR1B SF1 STRAP FAM110D WNK1 LCN8 PACS1 WWOX OR10H5 INCENP HEXIM2 LCMT1 ATE1 IARS2 NKX2-8 OPRL1 ZNF786 PHLDB1 LYRM7 ACOT9 NET1 ZFP37 FAM241B CCL22 FRA10AC1 TRA2A PRKAG2 TMPRSS11D ANGPTL4 PCDH19 CES3 THAP2 ATF5 ZNF785 PKNOX1 DEAF1 ANKRD13C PDPK1 WDR37 BEND3 NGDN STIM2 OR8G1 PLCL1 TFAP4 NOL9 CTNNA1 PTPN9 TRIM15 LHX3 PALLD PPP1R26 RAB40C SLC6A5 PIN4 SYNC OLIG1 MYO1C DHX58 PMEPA1 EXO1 ESS2 TSC2 FAM221A SGSM3 STK38L CATSPERG MAD1L1 ZBTB39 ITGA5 PAOX TNFRSF10B BCLAF1 ZBTB40 TP53BP1 CSN3 GATD3 GSC2 GABRP ASXL1 PIM1 SLC27A2 FKBP6 ZCCHC13 RNF169 GPR25 SLC22A7 RAB3B CLIC5 NIPAL2 CACNA1I P2RX6 COX6B2 LRP3 FNDC3A CDC42BPB ZNF10 JARID2 RBM8A RAI1 LARP7 MDC1 DCAF7 GKN1 OR51L1 TTC7B MRPS10 SGPL1 KAT8 CPB1 AP4B1 DPY19L4 FAM163A TBX1 OTC PIK3CD ZNF524 VASP TCF3 KTN1 DDX60 STT3A NR1I2 ZNF608 FAM120C CLP1 SENP7 DHX30 MAN2B1 MEST CCNT2 IL1RAPL2 BBS10 GABPA POLA1 TYK2
